Source: Rummagene, which extracts columns of genes from supplementary tables. Genes are given as human symbols even where the study used another organism, and not in the table's order.

Genes (27): ARL8B, CDH11, CEP55, CRNN, CSTA, DDOST, EEF1G, GINS1, GRB2, HNRNPA1, HNRNPU, KIF2C, MCM2, MEST, MFAP2, MUC5B, PKP3, PLXNA1, RALY, RANBP1, RFC4, RPL18, RPS18, S100A11, TGM1, YWHAE, YWHAZ
Column: srep21586.nxml--Approaches
Caption: performance of CF-based classifier outperformed the others. The contributing molecules to optimal SDN signature (**Table 3**)  Signature molecules of SDN-, DEP-, DEG- and CF-based classifiers in three clinical settingsPSMD2CRABP2RPL3CCT5PDIA6YWHAZSLC9A3R1PTK7TFRC

Genes (30): ACTB, ACTL6A, AKR1A1, ALB, BID, CBX3, CCT5, CRABP2, CSTB, CTSB, DLGAP5, DNMT1, FANCI, FN1, FZD6, HTATSF1, KIF4A, KPNB1, MYLK, PDIA6, PLAU, RPLP2, RPS28, RPS8, RUVBL2, SELENBP1, SF3B3, SH3BGRL, SYK, YAP1
Column: srep21586.nxml--Top_50_molecules

Genes (19): ACTN1, AGRN, CAV1, CBX3, CCT5, COL1A1, CRNN, CRYL1, EIF2S1, FANCI, FSCN1, MUC5B, SNAI2, SPRR3, STAT1, STAT3, TGM3, TXN, YWHAH
Column: srep21586.nxml--Unnamed_2

Genes (17): AGRN, AKAP12, BID, CDH11, CEP55, DDOST, GINS1, ITGB1, KHDRBS1, PLAU, PPP2R1A, PTK7, RPLP2, RPSA, SF3B3, SPRR3, TPM2
Column: srep21586.nxml--Unnamed_3

Genes (17): CBX3, CCT5, EFNA1, FSCN1, IVL, MCM6, MMP1, PKP3, PLAU, RANBP1, RBM8A, RPS18, SF3B3, TPM2, UBE2C, YBX1, YWHAE
Column: srep21586.nxml--Unnamed_4

Genes (14): ATR, BID, CRNN, EIF2S1, KHDRBS1, MCM2, MCM6, MFAP2, RALY, RPL12, RPL3, RPLP2, TFRC, YBX1
Column: srep21586.nxml--Classifier

Genes (18): ACLY, CKS1B, COL1A1, CTSB, DDOST, EIF2S1, FZD6, HTATSF1, KIF2C, KRT17, MCM2, MMP1, RALY, RPL7, RPS6, RUVBL1, TXN, YBX1
Column: srep21586.nxml--Signature_molecules

Genes (9): CCT5, CRABP2, NHERF1, PDIA6, PSMD2, PTK7, RPL3, TFRC, YWHAZ
Column: srep21586.nxml--Unnamed_5

Paper: PMC4761933
